Paper: PMC3465995
Gene lists read by software from the paper's tables and supplementary files (Rummagene). Names were converted to human gene symbols, whatever the organism studied; row order is not kept.

Column: 2256.nxml--Gene_name
Caption: Mix; Applied Biosystems technology. The oligonucleotide sequences of primers and probes are shown in **Table 1**  Sequences and GenBank numbers of primers employed for RT-PCR amplificationsCD36GPR120α-GustducinPLCβ2T1R2IP3R336B4T1R3SGLT-1TRPM5
Genes (7): CD36, FFAR4, ITPR3, SLC5A1, TAS1R2, TAS1R3, TRPM5
